Paper: PMC9288475
Source: Rummagene, which extracts columns of genes from supplementary tables. Genes are given as human symbols even where the study used another organism, and not in the table's order.

Column: 41598_2022_16518_MOESM5_ESM.docx-0-Supplementary_Table_S4_List_of_proteins_identified_by_RIME
Caption: that are most likely to be regulated by nuclear PAI-1 (Fig. 3D; Supplementary Table **S4**)  Supplementary Information 5
Genes (13): PABPN1 RBM26 RBM27 SRRT SRSF7 ILF2 ZFC3H1 RBM14 SRSF6 NUDT21 ZC3H14 RNPS1 SERPINE1

Column: 41598_2022_16518_MOESM1_ESM.docx-0-Genes
Caption: Supplementary Information 1
Genes (12): HDAC2 DOCK2 HMGB1 NFKB1 LTBR APC SPP1 LIN9 PTGS2 CIRBP PLK2 LPXN

Column: 41598_2022_16518_MOESM3_ESM.xlsx-Sheet1-Supplementary_Table_S2_List_of_genes_screened_by_integration_of_ChIP-seq_and_upregulated_genes_in_RT112
Caption: containing 438 and 476 genes in UM-UC-3 and RT112, respectively (Fig. 3C; Supplementary Table **S2**)  Supplementary Information 3
Genes (468): CD74 CHST2 ME1 IZUMO1R FAM135B NBPF6 RHOJ HS3ST5 PDE1C CRNN FLI1 SMO FAM3B POU6F2 ARHGAP36 PLA2G2A LY6H FETUB FGF5 TRIL ARSL FCHO1 SALL4 FGF12 CD38 MAEL ADAM2 NEB ACTL7B MAGEB10 CLEC2L RADIL DNAH7 GRIN2B A2ML1 PHF21B TRDN C6orf58 RAB40A ADAMTS12 NELL1 NEUROG2 TSLP HOXB1 ANO5 GALNT13 ZNF835 GSTA4 TMEM71 GLB1L3 CAMK2B TP53AIP1 XKR6 C11orf87 BCL2A1 ITGA9 OTP EPHB1 ZBP1 ATRNL1 HLA-DOB ZNF491 CTSK TTPA SLC15A1 NLRP12 ASIC2 SLC6A14 CEACAM18 CCL28 KLF8 SPRY3 CIMIP6 VCAM1 S100A12 ADAM20 ITGA8 ITGB3 SEMA6D ASGR1 DYNC1I1 FREM1 PLPPR4 ATP10B PIWIL4 TYRP1 SLIT2 H3-5 CFAP161 FMR1NB CSF3R SLC17A8 CRYBB2 EFHC2 ZNF521 ALG1L2 IL33 RBM44 SERPINA6 TMEM200A NTRK2 DRGX DAAM2 TGM3 SLC10A1 SLITRK3 PRPS1L1 GJA5 CPA6 C10orf67 OTUD7A KCNK3 NOL4 TTC23L CDH4 RERGL HSD17B3 FMN2 TOMM20L KRT38 GAS1 TRO ITIH5 LYZL2 MAS1 WFDC8 NALF1 PYHIN1 RAI2 PRSS35 PCP4 LOX ADAMTS17 CST7 EYA1 SUCNR1 GRIK3 HS3ST4 ADGRL3 ZNF385B CD93 KRT76 FBXL7 NUPR2 EGF CTAGE1 IRS4 SNAP91 POU3F3 EMILIN2 RNF17 AQP7 KCNN3 CD69 FAM50B TNNI1 WDR17 DMRT1 DHRS2 ANHX MYO1G EGR2 FLT1 LCP2 PHF24 ID2 DGKK ART4 RGS6 USH2A RNF212 RIMS1 GOLGA6L4 FILIP1 MSR1 CRISPLD1 POPDC2 SOBP MFSD2B UGT1A8 DNAJC5B PDE8B SEC14L4 HRG GPR12 C9orf152 PTPRC KLHL40 RASSF9 STXBP6 PLPP4 LRRTM4 POTEH GGTLC1 BHMT PCYT1B PCP4L1 RAB38 MEGF11 NAALAD2 CSMD3 VN1R1 ARMCX1 CSNK1A1L MAGEB16 SYT10 HAND1 CYP7B1 CCN4 LRRC37A CARD18 CXCL14 MYCT1 COL1A2 TRAM1L1 DCLK2 BEND4 FER1L6 SMIM10L2B CXorf58 KRT1 NELL2 SSMEM1 SPMIP9 IGFL4 ANKK1 FCGR2A FABP6 KCNE1 AFF3 TRAF3IP3 IL1RAPL1 CCDC102B GRPR SSX1 KCNH8 SIRT4 RCAN2 TREM2 OLFM4 ACKR1 PPM1E KRT85 NKD1 ZC3H11D IYD ZNF716 IL31RA TEK PI16 ADCY5 GREM1 AGR3 ANKRD7 KLK7 OLIG1 BPIFB1 PAMR1 TAFA5 IMPG2 KPRP LIMS3 PAX2 ERBB4 PKD1L1 TMEM179 DSG1 CFTR CACNA1I FBP1 ISG20 C20orf202 WNK3 DSC1 EQTN ERMN SGPP2 STUM SH2D4B AXIN2 IGFL2 PVALB PDE3A CMYA5 EVX1 CD300C LRRC32 C3orf80 ENTREP2 ARHGAP24 IGSF10 POC1B-GALNT4 ST3GAL6 CEACAM3 MS4A7 IQSEC3 GPM6A ZSCAN5B PLA2R1 UGT3A2 NPY1R TMEM163 DCN TRPM6 ADGRF3 UGT2A1 AGRP DIO3 GPR83 TBX4 PPEF1 SATL1 SHF HTR3C SERPINB12 KRT24 TRPC6 ZAP70 NREP CD96 FNDC1 ALX4 LIPN GLIS1 MUC21 NKX2-3 ARHGEF15 SLC26A9 FAM178B LHFPL1 ZNF730 POPDC3 CACNA1E SIRPG MRO FLG GPX3 GULP1 PLSCR4 NKAIN3 BNIP5 TACR3 RASGRF2 LAMB4 CLSTN2 DSC3 ENPP5 RERG LRRC70 GPR156 ALX3 PRUNE2 SHISA9 TAT FIGNL2 ZNF208 ICOSLG FAM9C FBLN7 LRRK2 CRB2 SORCS3 TLR7 CCL20 FZD9 RHOH FOXG1 MFSD6L KCNE5 TPTE IGFBP1 SDR9C7 DCAF4L2 LRAT KIAA1210 DYNLRB2 TDRP PCSK1 ITIH6 CLDN8 REN RPH3A DNAJC6 STPG2 GARIN1B KY DNASE2B SCN8A CACNA1C KLF15 ABCA8 ALOX15B EBLN1 NPR1 FOXE3 SLC22A1 RAB33A JPH4 MROH2B ACSM6 SLC10A6 ARHGAP25 KRT6B ADGRG2 TMEFF2 SSX5 PCK1 DHX58 SHROOM4 CCDC85A CHST6 DTHD1 SLC14A1 TMEM132D SH3RF3 SERPINB4 FCAMR TNR SLC26A7 TESPA1 IL36G GPRIN3 GPR84 CHP2 BOC CDC14C ST18 GNG11 ABCB4 CD247 ACSL6 LYZ CP IKZF1 C2CD4A MYLK2 CNTFR SLCO2A1 OPRD1 PLAAT5 DCAF8L2 ZC3H12D OR1I1 ILDR1 NAA11 PHOX2B ST8SIA2 SAA1 DRD2 PSD2 SLC5A9 CD5 CHRNB4 RPL39L NLGN1 LHFPL7 KL AMER2 CHRDL1 IQGAP2 ZC3H12B IL1R1 GARIN5A TENM1 KLF17 CNTNAP2 CEACAM7 ADH1C

Column: 41598_2022_16518_MOESM3_ESM.xlsx-Sheet1-Unnamed_1
Caption: containing 438 and 476 genes in UM-UC-3 and RT112, respectively (Fig. 3C; Supplementary Table **S2**)  Supplementary Information 3
Genes (470): BPIFB1 DRGX C2CD4A DCAF4L2 CACNA1I ANHX ILDR1 ERMN PAX2 PDE3A C11orf87 MEGF11 MYO1G C10orf67 GAS1 FOXE3 FBP1 CNTNAP2 NLRP12 IL31RA ISG20 NKAIN3 ST8SIA2 IL36G DGKK ZNF835 TMEM163 ITGA9 USH2A WFDC8 TNNI1 GPM6A NUPR2 ADH1C ANKK1 VCAM1 NTRK2 NELL1 ACSL6 ZNF716 FOXG1 PLA2R1 ALG1L2 SLC22A1 KLHL40 RGS6 IQGAP2 LY6H PRSS35 RHOH SSX1 ITIH6 LRRC32 MS4A7 PCK1 LYZ ZNF730 FMN2 LORICRIN FAM178B HOXB1 NALF1 DNAJC5B NELL2 PHOX2B SSMEM1 TSLP DYNC1I1 NOL4 PKD1L1 PDE1C OPRD1 SERPINB4 SALL4 ARMCX1 ACKR1 CYP7B1 FNDC1 SHISA9 GPRIN3 EVX1 CHP2 SHROOM4 SPRY3 ARHGAP36 ABCB4 SUCNR1 LRRC70 TRDN LIMS3 RAB33A POPDC3 NKD1 ABCA8 TP53AIP1 SGPP2 DHRS2 PCSK1 PRUNE2 FCHO1 KLF8 KCNH8 FCAMR KRT85 TMEM71 CEACAM18 CRNN GRPR MAGEB10 FZD9 FREM1 MAEL CACNA1E PPEF1 ALX3 TYRP1 C6orf58 C3orf80 OTUD7A KRT6B GPR83 SLCO2A1 SIRPG FBLN7 NREP SLC14A1 ST18 SLIT2 KRT38 STXBP6 TAFA5 KCNE5 CRISPLD1 HS3ST4 ATP10B CACNA1C LAMB4 CSMD3 FILIP1 TMEM132D CRYBB2 GPR84 GREM1 MRO KRT24 JPH4 TTPA DNAJC6 POU6F2 C20orf202 PTPRC BCL2A1 DSC3 ZNF208 KCNK3 TOMM20L TPTE SLC5A9 CP SH3RF3 IL33 DCAF8L2 TRPC6 LRRK2 SLITRK3 DIO3 KLK7 ENPP5 ART4 DYNLRB2 MAS1 CCN4 H3-5 GPX3 SOBP FMR1NB PDE8B IGSF10 RASGRF2 EQTN ATRNL1 TRO FIGNL2 FABP6 FGF12 SAA1 TAT ZC3H11D C9orf152 KY CEACAM3 TMEM200A BHMT SHF TEK PAMR1 RAI2 CFTR RIMS1 CLDN8 ADCY5 STPG2 ITIH5 UGT1A8 SMIM10L2B EFHC2 RPH3A IL1RAPL1 GRIN2B ADAMTS12 ALOX15B CEACAM7 IGFBP1 ZBP1 MYLK2 TREM2 IGFL4 ASIC2 ACTL7B SNAP91 SORCS3 KL EGR2 GLB1L3 BEND4 FAM50B PI16 ZSCAN5B RASSF9 XKR6 CHST2 UGT2A1 SLC26A9 SDR9C7 ENTREP2 CXCL14 IL1R1 FCGR2A GARIN5A FGF5 RADIL KIAA1210 NAALAD2 SSX5 FAM3B CHRDL1 PYHIN1 CDH4 CDC14C CFAP161 ZNF521 RPL39L HLA-DOB CPA6 EGF ZC3H12B NAA11 KRT76 OLFM4 VN1R1 FLI1 PPM1E ADAMTS17 RAB40A ZAP70 AFF3 SLC15A1 ANKRD7 PHF21B MAGEB16 TRPM6 CD96 MSR1 WDR17 CD5 CD300C REN KCNE1 FAM9C SMO ACSM6 IRS4 GULP1 FAM135B SLC10A1 MFSD2B PLAAT5 SEMA6D FBXL7 GPR156 CNTFR PCP4 EBLN1 LRAT ERBB4 CD38 CIMIP6 NLGN1 SPMIP9 ARHGEF15 COL1A2 PLPP4 DAAM2 CSNK1A1L CARD18 DCN IYD STUM FLT1 ST3GAL6 CCDC85A GALNT13 DSC1 ARHGAP24 GSTA4 POU3F3 HAND1 IMPG2 PLA2G2A PIWIL4 ZC3H12D TLR7 CD247 BOC LCP2 ADAM2 CLSTN2 WNK3 MYCT1 HSD17B3 ZNF491 RCAN2 LIPN CHST6 TRIL PHF24 RERG TACR3 GPR12 GJA5 RERGL CAMK2B LRRTM4 DNAH7 PCP4L1 PLSCR4 CCDC102B GNG11 TMEFF2 MTARC1 CD69 DMRT1 MROH2B ITGA8 NEUROG2 CHRNB4 SLC17A8 ARSL PVALB SERPINB12 TMEM179 CD93 GARIN1B CTAGE1 NKX2-3 NPY1R ADAM20 PCYT1B NEB ME1 GOLGA6L4 CMYA5 SERPINA6 LRRC37A FER1L6 KCNN3 ASGR1 POPDC2 KRT1 LHFPL1 RBM44 CRB2 MFSD6L OTP HS3ST5 POC1B-GALNT4 UGT3A2 EYA1 ITGB3 SYT10 TTC23L AQP7 SLC6A14 TRAF3IP3 TGM3 CST7 ID2 A2ML1 ICOSLG LOX FLG ADGRF3 NBPF6 KLF15 ZNF385B LYZL2 CLEC2L GRIK3 ADGRL3 GLIS1 DTHD1 BNIP5 KPRP AGR3 AGRP CTSK HTR3C ARHGAP25 SH2D4B FETUB DRD2 ALX4 CXorf58 SLC26A7 EMILIN2 CD74 LHFPL7 POTEH CCL28 OR1I1 SEC14L4 NPR1 PSD2 SLC10A6 DHX58 IQSEC3 RNF212 SATL1 CCL20 TBX4 TESPA1 EPHB1 DCLK2 TDRP ADGRG2 IKZF1 CSF3R RNF17 RHOJ S100A12 PLPPR4 PRPS1L1 IZUMO1R AXIN2 SCN8A DSG1 HRG IGFL2 MUC21 AMER2 SIRT4 KLF17 TENM1 TRAM1L1 TNR RAB38 OLIG1 DNASE2B ANO5 GGTLC1

Column: 41598_2022_16518_MOESM4_ESM.xlsx-Sheet1-Supplementary_Table_S3_List_of_genes_screened_by_integration_of_genes_fromSupplementary_Table_S1_and_S2
Caption: and 476 genes in UM-UC-3 and RT112, respectively (Fig. 3C; Supplementary Table S2 and **S3**)  Supplementary Information 4
Genes (56): MYO1G MYCT1 ADGRL3 ABCA8 PVALB CHST6 PTPRC SERPINA6 ANHX CD5 KLF8 TRIL DSC1 TSLP SLC26A7 TPTE RAI2 CACNA1C ACSL6 LRRC32 C9orf152 DIO3 CIMIP6 CST7 KY DCAF8L2 CLSTN2 CRB2 LRRC70 IGSF10 SGPP2 DRD2 C2CD4A CCL20 CSF3R DYNC1I1 GPR12 FBLN7 ACTL7B ARHGAP25 CXorf58 POU6F2 SH2D4B IQSEC3 IGFL4 TMEM163 POC1B-GALNT4 SEC14L4 JPH4 NTRK2 SHISA9 RIMS1 TRAF3IP3 SSMEM1 ZC3H11D LY6H

Column: 41598_2022_16518_MOESM4_ESM.xlsx-Sheet1-Unnamed_1
Caption: and 476 genes in UM-UC-3 and RT112, respectively (Fig. 3C; Supplementary Table S2 and **S3**)  Supplementary Information 4
Genes (57): GPR12 CD5 CXorf58 POU6F2 ANHX LRRC32 RAI2 ACTL7B PTPRC TPTE MTARC1 DIO3 RIMS1 SLC26A7 CCL20 ZC3H11D C9orf152 SHISA9 TSLP DRD2 CST7 MYO1G ADGRL3 CACNA1C KLF8 MYCT1 JPH4 IGSF10 ABCA8 SSMEM1 SGPP2 CLSTN2 TRAF3IP3 ACSL6 CRB2 TMEM163 FBLN7 SERPINA6 CSF3R NTRK2 DCAF8L2 PVALB TRIL IGFL4 POC1B-GALNT4 CHST6 IQSEC3 KY C2CD4A DSC1 SEC14L4 ARHGAP25 LRRC70 SH2D4B CIMIP6 LY6H DYNC1I1

Column: 41598_2022_16518_MOESM2_ESM.xlsx-Sheet1-Supplementary_Table_S1_List_of_genes_screened_by_integration_of_ChIP-seq_and_upregulated_genes_in_UM-UC-3
Caption: IgG control antibodies identified 13 proteins that were pulled-down with nuclear PAI-1 (Supplementary Table **S1**)  Supplementary Information 2
Genes (431): NCF2 MYO1G GRIK2 DCAF8L2 LMOD3 LEMD1 POC1B-GALNT4 ADAM28 VWA3A EPHX2 IRX6 DIPK2B CELF4 MSTN KCNA1 RGPD8 PTPRC GBP4 KLF8 TLCD4-RWDD3 CFAP47 RYR3 RSPO2 YIPF7 GRIA1 COL24A1 GABRE OLIG2 ATP6V0D2 ACTA1 DLX5 KCNU1 LPL CLEC2A NGF RPS6KL1 KRT37 ADAM29 DNAJB13 CYP2C8 KLRF1 LRRC70 SPHKAP NDNF RLN2 RUNDC3A UNC80 PIWIL2 PCSK2 CYP4F8 SOX5 GCNT3 SPOCK3 SOWAHD RAI2 KHDRBS2 NTRK2 KRT83 WDR49 SPARCL1 VGLL2 CASP14 ADCY1 CDK15 PRKG2 ENTREP1 FOXI3 CNPY1 FBXO15 FRMPD2 TMEM163 GPR35 GAGE1 RFPL1 MGAT4C RCSD1 EDAR KY TMPRSS11E ESM1 MYCT1 MYO1H TSLP SRRM4 RYR2 TMC3 ACTL7B ITM2A PRSS55 KRT222 RLN1 CFAP144 CAPN8 TSKS FBLL1 ESYT3 OLFML3 KCNF1 VWDE IL1A NXT2 OR51E2 SH2D4B KRT6A DGKB SHISA6 RNF222 SLC27A2 LRRIQ3 SEC14L4 PIK3R5 CCDC185 WFDC2 PIEZO2 SPAG17 SSTR1 C1QTNF3 IRF4 SYT9 RELN EDA SLC22A14 ADAMTS9 FBXW12 FRG2B SLC25A52 GDPD4 ABCG2 UNCX MAP6 TPTE2 FMO4 SGPP2 RXFP1 EFCAB6 SARDH GRM7 USP50 PAX1 LRRC37A3 FBLN5 TRIL ATP2C2 OR2M4 ENPP6 TACR1 PLCZ1 ACRV1 KASH5 NRROS IL24 CAPZA3 MLNR CIMIP6 NOX1 BRINP3 SOWAHB DGKG KCND2 MEOX1 TTN SLC5A4 GPR12 CDH20 CCRL2 CHST6 LOXL4 CRB1 ZNF182 ANKRD62 CDRT4 GRID1 ZNF506 PLCXD3 NEFM MAP1LC3B2 CYP19A1 JPH4 TSPAN13 GJC3 GALR1 MARVELD3 CACNG6 TBR1 ALLC RAB37 PDGFD FLACC1 PLEKHG6 SPTSSB SHBG GRHL2 GRM5 SPP1 KIF4B OTOR TFAP2B TSPAN2 SOX21 IGSF10 CEACAM6 LRRN1 STARD6 OR2B6 BARHL2 PTCHD4 LHX9 RASSF6 ATP6V1G3 MEP1B GUCY2C NXPH2 FAAH2 TEKT5 PHACTR3 DIO3 SHISA9 C9orf152 ESRRB PAK5 NMU WIF1 SPP2 LYPD8 REG1A FGFBP1 MRLN MMP13 POU6F2 PTGS1 FRY ZBTB32 CACNB2 SIK1 MAL2 SLC28A3 SLC24A3 RGS13 KRT2 ACSL6 RXFP3 CXCL8 ROPN1 PRR18 KCNJ1 CRB2 FBP2 OR2AG2 TRAPPC3L ZBTB16 ZNF525 LOXL1 LINGO2 ZMAT4 ABI3BP WIPF3 CLCN1 SV2C TPTE HS6ST3 SLITRK1 DRD2 UGT2A3 NEUROD2 MPZL2 IRGM INPP5D LRRC32 ABCC8 SHC3 BMP5 SSMEM1 CSF3R EPSTI1 SCGB1A1 CNTNAP4 MUC16 RIMS1 KCNJ3 SHISA3 CALN1 ZC3H11D TCF24 ABCA8 NNAT SAMD12 REPS2 FHIT CACNA1B TRAF3IP3 SLC25A2 RIIAD1 C2CD4A HNF1B SLC14A2 CCL20 SLC6A13 ASB5 CCDC190 COL9A2 KCNE3 HPCAL4 SPINK4 IQSEC3 REEP2 ECEL1 SLC18A2 MMP12 SRL SPATA31H1 BEX5 CLDN14 SLC26A7 ABCD2 ZNF320 GLYATL1 CCDC63 PDK4 LY6H SP7 FOLH1 SDK2 CXorf58 EPHX4 OVOL2 EML5 VIT ETFA ADRA2B POTEC MGAM2 PROX1 COL21A1 PLA2G2F NDST3 PCED1B ACVR1C ZNF564 GPR45 CDS1 PARVG PABPC4L MFAP4 RBM11 CLCA2 DSC1 CHST4 CLEC4A SSPN DDX25 DYNC1I1 PVALB DENND2D CLEC3A FAXC RASGEF1A LMO3 DAOA CARD11 TFCP2L1 TNFSF13B SERPINA6 ADCY10 CCSER1 ANHX POU3F4 GREB1L IGFL4 ADGRL3 CNNM1 CD5 CD1E LRRN2 ZNF486 DAND5 SLCO1A2 NR0B1 CDA IL1B MARCHF11 FGF14 AKR1C4 MS4A15 TBX18 MATN3 FNDC7 IL7R ABCA13 RND2 GNA14 EXD1 CLSTN2 LIPC COL15A1 THSD7B ST6GALNAC2 LY9 ABCA4 TBC1D3B MUC20 ARHGAP25 HFM1 ALS2CL ZNF479 ADRA1D CST7 TSGA10IP B3GNT7 SOX6 NIPAL2 SPINK1 SNCA KRT12 SIRPB2 NDST4 CHRNA7 RASGRF1 CACNA1C ARMS2 ARSI SLC35F1 TNFSF18 KCNJ12 OR1B1 FBLN7 MMP3 DCHS2 CA6 TNFSF14 TUNAR GKN1

Column: 41598_2022_16518_MOESM2_ESM.xlsx-Sheet1-Unnamed_1
Caption: IgG control antibodies identified 13 proteins that were pulled-down with nuclear PAI-1 (Supplementary Table **S1**)  Supplementary Information 2
Genes (432): GRHL2 CHST6 REPS2 ARMS2 CRB2 MAL2 MUC20 LY6H PAX1 CFAP144 LRRC70 TNFSF18 NNAT GPR12 TMPRSS11E CCDC190 PRR18 LMOD3 BARHL2 CLSTN2 MGAM2 EFCAB6 MLNR ATP6V0D2 OR1B1 OLFML3 CLDN14 ALLC CHRNA7 TACR1 GBP4 FBP2 MARVELD3 CLCN1 NGF TBX18 TNFSF14 SOX5 FHIT PDGFD USP50 INPP5D LRRN2 LEMD1 POU6F2 SLC27A2 RND2 LRRIQ3 VWDE FAAH2 KCNE3 CACNB2 DAND5 KRT12 ABCD2 RGS13 CLEC2A DGKG LRRN1 DENND2D GREB1L ENTREP1 SHC3 UNC80 DYNC1I1 POTEC THSD7B OR2B6 RASGRF1 OR2AG2 MUC16 ADCY10 SPP2 ARSI RASGEF1A SLCO1A2 FOLH1 IRX6 RBM11 GLYATL1 EPSTI1 GUCY2C ZBTB32 TCF24 TLCD4-RWDD3 KCNU1 NDST4 GABRE KRT6A FRMPD2 SLC6A13 WIF1 MATN3 ESM1 ABCG2 SPHKAP EML5 CSF3R TRAF3IP3 ADRA1D SLC5A4 CCDC185 SSTR1 COL24A1 RPS6KL1 ADGRL3 FOXI3 FBLN7 EPHX2 FNDC7 DCAF8L2 KLF8 KRT37 GRIA1 C2CD4A PTGS1 OTOR CNNM1 NRROS C1QTNF3 OLIG2 ZNF564 CNPY1 SLC14A2 MEP1B MAP6 CDS1 CDH20 RLN1 ADCY1 SPOCK3 RXFP1 SLC35F1 GPR45 RCSD1 CCDC63 SEC14L4 RGPD8 TEKT5 HFM1 FBXO15 KY FRG2B POC1B-GALNT4 CDRT4 SPTSSB TTN CASP14 SPP1 RYR3 MYO1H MYO1G UNCX ABCC8 MAP1LC3B2 ZNF479 DAOA IGFL4 SSPN LOXL1 RFPL1 CAPN8 PLA2G2F RYR2 NDNF KRT2 IRGM NXT2 CACNG6 SGPP2 BRINP3 CAPZA3 TSGA10IP C9orf152 PLEKHG6 MFAP4 DCHS2 AKR1C4 CYP4F8 PCSK2 CARD11 ABCA4 ESYT3 COL9A2 NTRK2 GALR1 ACVR1C SIK1 ZMAT4 ZNF525 SPATA31H1 FLACC1 ITM2A CXorf58 VGLL2 RIIAD1 CFAP47 ZNF486 EPHX4 EXD1 TBC1D3B PROX1 CACNA1C KLRF1 NEFM ENPP6 KCND2 IQSEC3 PIEZO2 NR0B1 ZNF506 KIF4B SPINK4 PIWIL2 ALS2CL LIPC SHBG ZC3H11D ZNF182 DRD2 SHISA6 MMP3 POU3F4 REG1A SYT9 LMO3 FAXC SHISA9 DDX25 ADAM29 SAMD12 COL15A1 ANKRD62 KCNA1 TMC3 LOXL4 CHST4 STARD6 SIRPB2 SLC18A2 CCRL2 PLCXD3 CCL20 GRID1 CLCA2 LY9 PAK5 ADAM28 SP7 SLITRK1 ZBTB16 MMP12 SLC24A3 OVOL2 NOX1 ROPN1 CD5 FGF14 LRRC37A3 SDK2 VIT GRM5 TRAPPC3L RIMS1 GKN1 GNA14 PARVG SARDH ZNF320 ARHGAP25 MPZL2 LRRC32 TMEM163 B3GNT7 TPTE2 BEX5 SERPINA6 MYCT1 PRSS55 SV2C SLC25A2 TSLP SHISA3 GAGE1 MGAT4C NIPAL2 BMP5 TSPAN13 RAB37 RNF222 TSKS MMP13 SOWAHD SOX21 GPR35 IL7R PLCZ1 SLC28A3 SCGB1A1 ABI3BP IL24 IGSF10 JPH4 SRL OR2M4 DIO3 SOWAHB GRM7 FBLL1 TPTE SLC22A14 CDK15 RSPO2 RAI2 RUNDC3A ACTL7B NDST3 KHDRBS2 REEP2 RELN SLC25A52 ACSL6 MARCHF11 WDR49 WFDC2 UGT2A3 MS4A15 TUNAR ANHX PABPC4L LHX9 CLEC4A GCNT3 ATP2C2 DIPK2B YIPF7 FBXW12 EDAR KCNJ12 WIPF3 CST7 CYP2C8 ECEL1 KCNF1 HS6ST3 SRRM4 KRT83 TRIL LYPD8 NCF2 TNFSF13B SPINK1 GDPD4 TSPAN2 CIMIP6 CELF4 PHACTR3 IL1B GRIK2 SNCA ABCA13 OR51E2 SPAG17 RXFP3 ETFA FMO4 SPARCL1 ACRV1 MRLN PVALB KCNJ1 ATP6V1G3 KCNJ3 CLEC3A CALN1 FBLN5 ACTA1 FRY MTARC1 CYP19A1 TFAP2B DNAJB13 ESRRB PDK4 TFCP2L1 NEUROD2 CDA NXPH2 MEOX1 SSMEM1 IRF4 DSC1 PRKG2 ST6GALNAC2 SOX6 CRB1 FGFBP1 CA6 DGKB CEACAM6 RASSF6 SLC26A7 PTCHD4 EDA TBR1 GJC3 COL21A1 HNF1B ABCA8 ADRA2B CNTNAP4 CCSER1 SH2D4B CACNA1B CXCL8 PCED1B LPL ASB5 CD1E IL1A PTPRC PIK3R5 LINGO2 DLX5 NMU RLN2 HPCAL4 KASH5 VWA3A ADAMTS9 KRT222 MSTN
